Paper: PMC5768989
Gene lists read by software from the paper's tables and supplementary files (Rummagene). Names were converted to human gene symbols, whatever the organism studied; row order is not kept.

Column: fnmol-10-00408.nxml--Unnamed_0
Caption: Table **1**  Sequences of siRNA and primers for quantitative reverse transcription (RT)-PCRSequences of siRNAKir4.1Sequences of primers for RT-PCRGAPDHBDNFGDNFCNTFNGFSlc6a4
Genes (5): BDNF, GDNF, NGF, GAPDH, CNTF
